Paper: PMC5727318
Gene lists read by software from the paper's tables and supplementary files (Rummagene). Names were converted to human gene symbols, whatever the organism studied; row order is not kept.

Column: 41598_2017_Article_17536.nxml--Gene_name
Caption: Protein expression data for those 1**3**  Proteins identified by LC-MS/MS with the most significant changes in their expression levels in dry eye (DE), Meibomian gland dysfunction (MGD), and control (CT) groupsC3S100A6S100A8CPAPODORM2TXNIGHG1PLA2G2ASERPINA1SLPIANXA1CLUORM1LPOPROL1SCGB1D1SCGB2A1LCN1CST4PIPDCDPROL3LGALS3BPLACRTPRR4
Genes (25): PLA2G2A CP S100A8 SCGB1D1 C3 OPRPN S100A6 SLPI LCN1 APOD ORM2 ORM1 CST4 LACRT CLU SMR3B ANXA1 SCGB2A1 LGALS3BP SERPINA1 PRR4 DCD PIP TXN LPO

Column: 41598_2017_Article_17536.nxml--Expression_change
Genes (15): SERPINA1 CST4 LACRT CP LCN1 C3 OPRPN SMR3B ORM1 ANXA1 SCGB1D1 CLU S100A6 ORM2 PRR4
